Paper: PMC10569512 (part 2 of 2)
Source: Rummagene, which extracts columns of genes from supplementary tables. Genes are given as human symbols even where the study used another organism, and not in the table's order.

Column: pcbi.1011476.s010.xlsx-S9_Table-Unnamed_21
Caption: **S9 Table**  Important (top 1% ceiling) genes identified by Random Forests and XGBoost.(XLSX)  Click here for additional data file
Genes (220): PRKCQ, PIK3R2, PRKG1, AGPAT4, OR7C1, FOLH1, TGFB1, CTSH, RELN, GHR, NOD1, MRC2, FN1, C6, NRXN1, POLI, TGFA, MASP1, ETV4, MPG, VDAC3, GALE, HMGA2, RAET1E, HSPA2, CYP8B1, CLCNKB, PAX6, PLA2R1, PIGN, RPS27L, GSTM5, GNA14, CA4, EPHB1, ITPR1, E2F1, CTH, HS6ST3, DYNLRB2, FMO2, TIMP1, OGDHL, WNT3, PAPSS2, GABRD, HPD, IBSP, BRIP1, RXFP1, NPC2, MET, GCSH, ADH1B, TM7SF2, BBC3, LRRK2, ENO4, UBE2QL1, ATP6V1F, ABCA9, SLIT1, PDGFRA, NEU4, KIT, RORB, CLDN1, GPC3, B3GALT2, MAPK4, MAPK13, DNTT, PSMA8, NAT1, CCND1, DDB2, COL23A1, RYR1, PLA2G12B, TLR3, POLR2I, TPO, CD40LG, PRKCA, TLE4, MAD2L2, HKDC1, CYTH3, ETV5, ALDH3B1, BCL2L1, MTHFD1L, ACACB, PPARG, MLNR, CDKN2B, MRPL14, RXRG, TPH2, GNAL, GLS2, ACOT7, IDO2, WNT11, ACSL6, TNFRSF11B, DEPTOR, TIAM1, GABRB2, CYP17A1, KCNQ3, NCAM1, NOX4, HCN4, DLG2, KISS1R, RPS6KA5, SGPP2, GPX1, AVPR1A, B3GNT7, ARHGDIB, ACSM2B, RAG1, ANK2, RYR2, ELMO1, B3GAT1, COL13A1, KRT15, BCL2, ADORA1, BTD, AK1, CLDN16, ENTPD1, SLC4A4, KLK2, ITGA2, TBC1D4, RAG2, ACSM1, ST3GAL5, SFN, BID, CCL21, HES6, ENPP1, STX2, DGKI, GDF15, BIRC7, GRIA1, TLE1, HPSE2, HPN, AKR1C1, PPP1R1B, FGF10, BAX, GTF2H4, LIFR, SLC17A7, TCIRG1, B3GALT5, WASF3, KCNK2, SEC11C, FHOD1, OTC, ATG4C, POLD2, GALNT7, GNG7, UBE2I, NFS1, IL33, NECTIN4, HMGCS1, CSGALNACT1, IL2, PAPOLB, THOC5, SREBF1, LPAR5, AOX1, FARS2, BIN1, SLC5A7, TAT, SLC6A3, GUCY2D, P4HA2, REN, KLK3, UGT2B11, ISYNA1, CSF2, CHPT1, OR4D10, RPS6KA6, SCN1B, MLH3, PRPS1, CDH3, ALDH1B1, CRYAB, PDE4C, CDK9, SDSL, TUSC3, LPAR1, SORD, IL12A, SLC34A2, POU2F3, GLI1, KSR1, HAP1, RASSF6

Column: pcbi.1011476.s010.xlsx-S9_Table-Unnamed_23
Caption: **S9 Table**  Important (top 1% ceiling) genes identified by Random Forests and XGBoost.(XLSX)  Click here for additional data file
Genes (253): BID, WNT11, PPP1R1B, IL2, COL23A1, ACAT1, EPHA3, PRPS1, RPL12, GUCY2D, NGEF, HCN4, MCM7, BTD, FGF10, PRKACB, KIT, RELN, C6, FMOD, PIGN, SLC6A3, ZNF273, LIFR, ITPR1, ESR2, FHOD1, CEPT1, ITPR2, GHR, LAMB3, MAPK4, RPS6KA5, BCAT1, COL13A1, PPARG, STX2, SRR, RAG2, OGDHL, CASP10, GRIN2C, LPAR1, DGKI, CTH, TUBB1, LIPT2, SLC17A7, CREB5, FOXA2, LPAR5, TST, IL33, HLA-DMA, ITGA2, E2F1, GALNT7, MLLT3, RYR1, AK1, SREBF1, RAP1GAP, HPD, CCND1, PRKCQ, NPC2, PSME4, ALDH1L2, TLE4, RYR2, TBC1D4, AKR1C1, PIK3CD, ATG4C, EYA1, CITED2, GSTM5, ENTPD1, IL15, HAP1, ADRB2, IGF1, ENPP1, GCSH, HLA-DQA2, DLG2, FGF9, B3GNT7, SLC5A7, PRKCA, SORD, BAX, CLCNKB, ENO4, ANK2, BCL2, CXCL12, ACOT7, PLA2G12B, PPP2R1B, GPX1, CREB3L1, TRAF6, HPSE2, CXCL17, QRSL1, TBX21, NAT1, CSF2, KLK3, GRIN1, BCL2L1, PRKG1, ALDH3B1, CTSF, PAPSS2, TUSC3, B3GALT2, GNA14, UBE2QL1, GABRB2, NCAM1, CYP17A1, ACSM2B, ELMO1, RXFP1, PAPOLB, HDAC4, OTC, IL12A, WNT10B, CRYAB, SRP68, NECTIN4, DHDH, CSGALNACT1, RNASE3, ST6GALNAC5, SLC4A4, CBLC, PIP5K1C, SGPP2, GRIA1, KPNA5, KRT15, WNT5A, PIK3R2, TPH2, GTF2H2C, HKDC1, WFS1, FOLH1, MAPK12, TGFA, FABP4, BBC3, GALE, MAPK13, ETV4, CD81, DUSP6, FDFT1, PRKACA, MLNR, GATA4, FANCE, GABRD, OR2W3, TAT, RPS6KA6, ADH1B, ARHGEF28, WNT3, CCL21, MAD2L2, NDUFS5, PRKG2, RASSF6, BIN1, CLTA, DEPTOR, CYTH3, TNFRSF1A, RXRG, POLE4, GPC3, OR7C1, TNFRSF11B, AOX1, CLDN16, AVPR1A, P4HA2, KISS1R, CSNK1E, MRC2, NRXN1, AGPAT4, IFNA1, PDE1C, CYP8B1, IRAK4, CLDN20, KSR1, NFATC1, HSPA2, MRPS2, RPS27L, ADAM10, MET, LAMA2, SEM1, ACSL6, TIMP1, IFNE, CAMK2A, ABCA9, CDKN2B, CD44, ALDH1B1, KLK2, KCNK2, C1R, MT1F, REN, HPN, UGT2B11, PLA2R1, FMO2, POMT2, RORB, PLCD3, NUP50, HMGA2, NEU4, DDB2, HS6ST3, COX11, MLH3, ADORA1, VDAC3, ATP6V1F, ACACB, DNTT, CA4, GGCT, PDGFA, ZNF157, PPARGC1A, ZNF211, TPO, ID4, B3GALT5, POLR2B

Column: pcbi.1011476.s005.xlsx-S4_Table-Unnamed_5
Caption: **S4 Table**  XA4C-identified critical genes in pathways associated with copy number variations, differential methylation, and genetic mutations from COSMIC database.(XLSX)  Click here for additional data file
Genes (337): ATP2B1, MFN1, EP300, HCST, BMI1, UGT2B17, ACSL6, CCR4, ITGB6, SLC26A3, YWHAB, TAF4, ABAT, TYROBP, ELOVL7, CREB1, VAV3, PAPSS2, AP2A1, KMT2B, GBGT1, MCU, MMP2, LIPT2, GNG11, AKR1B10, DVL3, HLA-F, RIGI, DCN, SLC22A3, GAS1, SEC24C, NPAS2, LSM8, CCNE1, CHST14, SCP2, SDHA, NSFL1C, IFNAR2, PPP2R1A, STAT5B, POMT2, SLC9A3, REG4, HSPG2, SEC11A, BIRC2, HLA-DMA, MAP2K1, F2RL2, PGS1, TTI1, CD4, CEL, VKORC1L1, ITCH, PSMC6, DUOXA2, CCL19, RASAL1, PSMA7, MGAT3, PLCB4, HK3, ISG15, BMPR2, BMS1, MOCS3, RPS6KA3, CD3G, CXCL9, CFTR, ALDH3A1, ZNF316, FADS2, GOT1, UBE2D1, DES, SNRPD3, PGAP1, IL1R1, HMGCS2, ZNF383, SOCS1, PMS2, TRAF3, UBA52, PTAFR, COL1A1, ENGASE, PIK3C3, CCL3, OXSM, AADAT, TGFB1, THBS2, HLA-DRB1, CEPT1, TLE2, PLCG1, PGAM1, HYAL1, BHLHA15, PCK1, NEIL1, PUM1, HLA-DPB1, GZMA, ARHGDIG, MDM2, F2RL1, STX16, BIRC3, COX7C, TBKBP1, RNASEH2B, XIAP, RGS2, MAP2K4, CCL5, PTPN1, CALM3, ALPI, PLA2G2A, CLEC7A, CCNA2, SMARCC1, ID1, SLC39A2, HS2ST1, SDSL, PPARA, TUBB6, TNNC2, MSN, AKT1, NOTUM, TNFRSF10A, CDCA5, COX7A2L, QPRT, CTSK, STAT5A, ALDH1B1, PSMD1, NDUFA13, DEFA6, INHBA, MYLK, MAP1LC3A, RAF1, IRS1, SGK2, PIK3CA, B3GNT7, ACE2, IRS2, NDUFA5, RAPGEF1, CD14, AKT1S1, NAT2, CDK4, KPNB1, ACTR2, NKD2, B2M, PIK3R1, MAP3K2, SDHB, PIP5K1C, STAT2, MGST2, LTB, ALDOB, TYMP, PLN, COL3A1, POLR3GL, DYNLRB1, PDGFB, HLA-DRA, VDAC2, ROCK2, PDXK, C1QB, URAD, SMG1, E2F1, HRAS, BMP7, PIK3CB, PRPF19, FOXO1, LYN, GSK3B, ZNF317, RPL39, DEFA5, ITGB7, TGFB3, IL2RB, PYGL, HLA-DQA2, TP53, RAD51, ID4, ACP5, SLC19A3, NOTCH3, LAMC1, RAP1B, NFKB1, TAS1R3, MAFB, GGT1, ULK1, CREB3L1, HNF4A, ARAP1, RAB8B, HMOX1, SS18L1, PSME4, DDC, RAB8A, PRKAA1, GNB1, UGT8, ST3GAL1, KAT2A, NR4A1, PTGER2, HARS2, NDUFC2, MAP3K3, GRB2, ROCK1, CALM2, B4GALNT4, ALOX5AP, MYL9, RHOA, FAS, GRIN2D, CXCL5, NRAS, GMDS, NOS2, UQCRQ, LAPTM5, CDKN1A, TOMM40, ADH6, FERMT3, ABI1, DGKD, PRKACB, ATG4B, APOE, LGR4, CXCL2, CREBBP, SIGMAR1, EREG, EFNA2, PAPSS1, DEFB1, GPR35, ADCY3, VCL, TLR4, RELA, TCF7L2, C1GALT1C1L, PPP1CB, GSTO1, IFNGR1, ADH1C, ELMO2, CYP4F2, LPAR2, SKP2, NCOA3, AKT2, RAN, PTPRF, CYCS, IL6, OSM, CWC15, MAPK12, AMT, BNIP3, GNAI2, DYNC1LI2, CA2, PPP2CA, CPEB4, CALML3, MRPL11, PHGDH, CSF2RB, CCL2, HNRNPK, STAT3, ZBP1, B3GNT6, XRCC2, PDGFA, CYBB, MAML1, MAPK1, HDAC2, SRR, PPP1R3D, MAPK11, XPO5, PTPRC, DCLRE1C, VAMP3, LCP2, CTSE, FRMD1, FOSB, XPC, YWHAQ, GNG4, ARFGEF2, GNB4, ATG9B, ST3GAL4, GLUD1, ITGAL, MAP3K7

Column: pcbi.1011476.s005.xlsx-S4_Table-Unnamed_10
Genes (337): HDAC10, SHC1, GRB2, ITGA1, DDX39B, CSAD, EPAS1, S1PR1, EPO, AKT1, NOTCH4, CLK4, TEAD2, TRIM21, PSAT1, PLPP1, INMT, SOS2, SRR, LARGE2, SLC6A3, HLA-G, IKBKB, ACACB, TNFRSF1A, GABBR1, GNRH1, CXCL8, PLTP, ACADVL, THEM5, RPS4Y1, ATP6V0E2, CCL19, JAK3, FGB, HLA-DQA2, SLC7A9, EDN1, CREB3L3, COL4A1, ADCY9, ITGA6, CYP8B1, SF3B2, P4HB, OR2A4, AGER, PER1, ZNF606, DCP1A, FMO3, CALM3, HAO2, PIK3CB, GALNT15, CFLAR, PLCB2, TST, CTSG, COL1A1, S1PR2, ABHD6, CCR1, TMSB4Y, RFX5, REST, HRC, LIPT2, UGT1A9, KCNK3, RELA, FLT4, PPP2R1A, ACTR10, TBC1D15, ATG9B, FOLH1, ENGASE, TGFBR1, CALM1, PIK3CA, MAP3K14, RAPGEF2, CALCRL, SEC61B, CREB1, ITGB8, ATF2, INSR, DES, MTMR1, TCF7, SMAD1, IL6, WNT5A, IPO7, LCP2, SLC12A2, RALB, PIK3R3, ACTG1, TNFSF13, MIB1, GDA, NFKBIB, PFN1, SLC2A2, FGA, ACTR2, HUWE1, MAPK8, HDAC5, NCOA1, CYP2J2, CCL21, PRKACA, OR51E1, OAS2, LILRB4, GSTM1, CCL3L3, ADAR, TRAF6, ABCC9, NGFR, PIK3CG, ALPI, GNAS, GTF2H3, PSMB3, SLC1A3, PLK1, SDS, ITGA4, HRAS, FADS2, SARS2, UCHL1, GADD45B, EFNA4, GSTA2, RBX1, CYB5R2, PDE6B, CHST13, HIP1, AGXT2, DMXL2, B3GNT3, CCL5, PSMD3, ZAP70, PTGER3, GNAI2, ADCY4, SMAD3, MAPK14, BHLHA15, PSMA5, CXCL5, ALDOB, COXFA4L2, PAK1, UGT1A6, EP300, ARHGEF1, POLR1B, ACOT4, IKBKE, MIOX, SLC27A2, PLCB3, MAOB, LAMB2, GSK3B, ZYX, STK4, DAXX, NQO1, ARPC3, FUT1, KDELR3, FZD5, TSC1, HLA-DMA, GNG11, CALML4, TNF, GABRE, DDC, PPP1R1A, POLM, VPS4B, UTP14C, EME2, SSBP1, TLR2, PLCG1, CDK4, XPO4, TGFBR2, PDGFD, SLC5A1, PTPRC, SLC22A2, MOCS2, MGAM, KRAS, SLC6A19, NAGS, BMPR2, BCL2, STRADB, TLR4, NSDHL, IL4I1, C3AR1, CP, ATP2A2, VAMP1, LRP2, MMP1, U2AF1L4, PTPN6, TUBB4A, PUM2, FABP7, KDR, CA4, SOS1, ROCK1, ZNF91, ADCY5, RPS26, ADRM1, RARA, INHBA, PATJ, LIMK1, HLA-DRA, ZNF253, NDST2, HLA-E, ACADL, MAN1A2, KLC4, PTH1R, CALM2, ALG3, HLA-F, GRK2, HK3, GNG12, RIN1, FLT1, B4GALNT1, MAPK3, C1S, OXSM, REN, CXCL10, MAP2K1, MOGAT3, PYCARD, VPS36, TEK, ALDH3A2, GAPDH, ACTA2, RFC1, SMCR8, ASPDH, SCNN1A, PCYT2, ZNF471, LIFR, HRH2, HMGCS2, NFKBIZ, MEF2D, EDNRB, HCLS1, COX15, ITGB1, HYAL1, RPS6KB1, PLPP3, VWF, PIGH, SLC23A1, ARHGEF12, GNB4, UGT2A3, PIDD1, NEIL1, EHHADH, CD3E, GAB1, ENPP3, TLN1, COX6A2, CHST1, AOC1, PKLR, AMY2B, AOX1, CXCL14, PIK3C3, SST, HSPA8, SEMA5B, CPSF6, IL11RA, TUBA1C, PSMC3, B4GALT2, CANX, PCK1, RAB1A, NCOA2, HLA-B, RHOA, MAP3K7, IRF9, MAPK1, CD36, BIRC7, VNN1, ZNF83, KISS1R, CCL15, PSMC1, RAMP3, GNG5, UPB1, FTCD

Column: pcbi.1011476.s005.xlsx-S4_Table-Unnamed_15
Genes (342): NFATC4, AKR1C3, EME1, FOSL1, ITGAV, AKT2, CXCL10, GNA12, TUBA1C, PLA2G4A, SKP1, GSTO1, PLIN5, PTAFR, CHST6, COL17A1, HLA-B, ITGA2, ALDH3A1, ARRB1, GGT6, ITGB2, BDH2, ITGA4, MUC5B, ACOT4, EGFR, PLA2G1B, PML, IRS2, TMPRSS2, GNAI3, ADRB1, STAT1, PGK1, MAP3K3, HLA-DRA, KCNN4, SEC61G, HYAL1, ACSS1, CREB3L1, TNFRSF13C, CHST10, C3AR1, SLC34A2, ACTR3, TCF7, THEM5, SETX, MAN2C1, POLR3A, COL6A2, TNNC1, B3GNT6, ABO, CASP1, PSTPIP1, HTR1D, PRKAA2, CREB3L4, NCF4, RPS6KA1, YWHAE, CSAD, CCNE1, FDPS, C7, ATP1B1, PTGIR, NRAS, HKDC1, MYH11, CH25H, HLA-DMA, SMARCA4, AGTR2, HLA-F, COX7A2L, CREB1, FOS, RASAL3, PPP2R5A, HLA-DPB1, LAPTM5, SACM1L, LAMB1, DDX39B, NFKB1, MAPK8, MT1M, ARPC3, CD4, QPRT, MRPL28, VDAC2, MS4A2, CREBBP, CTSV, PIK3CD, NDUFS1, ASRGL1, CPE, RPS3A, ATG2B, HSP90B1, CXCL2, AKR1B1, GSK3B, ADAM10, RPA3, SLC2A1, ALDH3B2, PAK4, CD3E, OXSM, GREM1, LAMA4, IL6, ITGAM, ADCY3, JMJD7-PLA2G4B, PDCD1, EIF4EBP1, EEF1A2, SRD5A3, PHGDH, NDUFA2, E2F1, CARD11, AKR1C1, CYBB, TNF, PSMB3, VIM, FAS, HCAR1, GOT1, DTX2, FOXO6, ERBB3, LAMC2, CTTN, CDC42, MAPK12, PPP1R1B, CPT1B, PDGFRA, UBE2N, ATP2B1, GTF2H5, EIF4E, LIMK1, TPSD1, SEPSECS, IL15RA, PCYT2, BRAF, NR0B2, SHH, CASP6, KIT, TNFSF12, MCM6, MTOR, DCN, CDA, GSTZ1, VIPR1, GRK3, ERBB2, CCNA2, UQCR11, IL10RA, PLOD2, CCL7, COL7A1, TREM2, CDCA5, NME1, MAP3K14, FEN1, LSM3, ABCB6, PLA2G2D, AQP4, B4GALNT4, GLS, TXNRD1, UQCRH, LIAS, FBP1, NMD3, GALNT3, GPX2, CD1C, CD3G, C1QC, CAV2, KIF23, CP, PER3, VAPA, PEX3, LAMC1, CALM2, IRF9, CDC23, PIGC, PIK3CG, BTK, ACSL1, ZNF8, SAMHD1, BHMT2, DLG4, UBE2D2, HCST, CHST3, FCGR1A, MEF2C, FKBP4, BIRC6, IFNGR1, NQO1, TUBB2B, SLC19A2, TEAD2, RAC2, CDKN2A, SPHK1, SDHB, COX6A1, TLR2, FOSB, FGA, POLK, SGCA, GZMB, ESPL1, MAPK6, GABRE, RILP, HS3ST1, RGN, CSF2, CACNA2D2, CDC20, CDK1, SPG21, CXCL8, WAS, PSMB9, KISS1R, SEC61A2, FOXA2, MAP1LC3C, ZNF441, COL1A1, KCNJ15, KSR1, PPP1CC, MOCS2, FUT1, FOXA3, PSMD14, IRS1, MAD2L1, BMPR2, TANK, RPS27A, CD19, AOC1, PCCB, B4GALNT1, ALYREF, PARP3, FZD5, CSF2RB, SLC38A1, HLA-DRB1, AK4, CCNB2, SP1, CAMK2D, FHOD1, COMP, EME2, ITGAL, TUBA1A, PC, IL33, ACTN1, PSAT1, OCLN, BIRC5, CCNE2, IL2RG, IL6ST, STX19, CALCRL, BCAT1, ZNF461, FOXO1, TNFAIP3, ADCY6, CA9, TUBB6, ERO1B, TUBA1B, FPR1, CYC1, PTGS2, ATP6V0A1, ADH1B, SOS1, PLCB3, RPS14, GNAI2, FN1, AKR1C2, PIK3R1, STK11, CALML4, CYP24A1, ALPL, BLVRB, PTEN, SRSF3, CA2, PIK3CA, ITPKA, PDGFRB, RRM2, AMT, APC, UQCRQ, PAPSS2, SCNN1G, FGG, LPL, REST

Column: pcbi.1011476.s005.xlsx-S4_Table-Unnamed_20
Genes (322): PIK3CA, MAPK14, SEC23B, NFKB1, SOS1, LCP2, ATM, IGF1R, LRP5, STX19, NDUFAB1, MEF2A, PSMD3, RNASEH2C, WWTR1, KLK1, NGFR, SELE, HMGCR, RASSF6, ITPR3, MAP2K1, P2RY13, HK1, GFPT1, SRD5A2, RGMB, POLM, CHRM1, PGM2L1, ANPEP, C1S, GABRP, AHNAK2, NPY, IL6, CD79A, CTSG, PPP2R1B, CD3D, ITGB4, GATM, CLTC, NQO1, PRKAA1, ALDH2, CD4, COL1A1, NDUFB5, CDO1, CDKN2C, GSTA1, CEPT1, CYP51A1, CBL, MLST8, CD38, TLR2, AMACR, HS3ST1, MAN1A2, PABPC1L2A, HLA-F, HLA-B, GSTO2, MRPL19, CXCL12, ERBIN, JAK3, PRKAG1, SEC11C, YWHAQ, ATP2B4, ATP1A2, HYAL1, PLA2G4F, CCNA2, ALDH1L1, HLA-E, HDAC1, QRSL1, HACD1, CAMK2B, YWHAH, PIGO, FBXW11, MAP3K1, CPT1B, PLCD3, STAT5A, CALML3, UBE2J1, SDSL, LMBRD1, ATP6V1A, SOS2, CYP2J2, FZD7, UMPS, FBLL1, SELENBP1, TPR, TAB3, HLA-DQA2, CCK, B3GAT1, CREB1, POLD4, IL6ST, PFKFB4, PABPC1L2B, ADCY3, ALDH3B2, COMP, SAMHD1, CHST15, PPP1R12B, ATG9B, NFATC4, WDR5, NOTCH2, TYK2, VCL, OR51E2, USP8, CMPK2, PIK3C2A, PPP2R5E, SEMA6A, ARFGEF2, GPT, MAPK8IP3, PSMB5, OGDHL, SRR, NDUFS1, REC8, SLC2A4, RPS7, JMJD7-PLA2G4B, KL, NFKBIB, RBSN, BHLHE41, FOS, MBTPS2, JUNB, GALNT12, IFNGR1, CTNNB1, STAT1, PPP4R3A, PDE9A, CX3CL1, GABRE, ADCY4, KCNN4, ZNF429, NEU1, B3GALT2, POM121, FCER1G, MAPK1, RASGRP2, C2, EEF1A2, ACP5, SLC4A4, ACSL5, OR51E1, TGFBR2, CYP1B1, VSIR, PLCB3, GSK3B, CCND2, PPP2R1A, IHH, ATXN2L, TAP1, HSP90B1, PLCG1, STAT5B, GNAI2, HEXA, VCP, WAS, SNRNP70, SP1, COL6A3, FZD8, CACNG4, ACP1, JAK1, CREB3L2, ETS1, GOT2, RHOA, ERCC6, LDHB, AXIN1, MRAS, PIK3R4, MOCS1, RBL2, RAB5B, ABL1, ALOX15, RET, CALM3, LRP6, SLC1A1, ZNF667, OAS3, SMAD3, ZNF160, PRKAR2A, F11R, PYGM, PDGFRA, PDE4A, ATXN1L, EIF2AK3, POLR2A, CACNA1H, CA5B, TLR4, PDGFRB, MLH1, PPP3CA, PSMB3, VAMP3, GBP4, PFKL, DYNC1LI2, OR2B6, PDPK1, CAMKK2, EP300, B3GNT7, HACD4, ACO1, HMGCS2, CXCL9, BTD, MTR, AK1, DCTN4, RLN1, SETX, NTF4, PHOSPHO2, TNFRSF1B, CLTA, FOSB, CYBB, PPA2, NDUFB7, NDUFA6, PLA2G2A, PTTG1, PBRM1, MYL6, TCIRG1, XIAP, ADAM17, RGN, SNAP23, CXCL2, CYBA, ABCC3, MSN, CXCL8, LAMC2, HSD17B6, ANAPC16, DBI, CYP27A1, PLA2G7, SLC5A1, MAN1A1, MOCS3, P2RX2, ZNF154, EHHADH, TFAM, ACBD3, NUP153, RAB39B, PDIA3, SOCS3, TAF1, TNFAIP3, GADD45B, ATP6AP1, BHLHA15, LMNA, CISH, ITGA2, FOXO1, EME2, NEIL1, PLCB2, CCL3L3, WNT4, RPL18A, OAS1, ACSM1, GALM, ROCK1, SMC3, MRPS14, PXN, GSTP1, S1PR5, CP, SFRP4, PSMB9, RIGI, PIK3CB, MFN2, SPI1

Column: pcbi.1011476.s005.xlsx-S4_Table-Unnamed_25
Genes (325): VKORC1L1, M6PR, RPL10A, CLTC, OSMR, COX7A1, AMT, CDO1, ITGB8, PRODH, ADCY6, NDUFA3, GPX4, ATP1B2, RGS2, MARCKSL1, DVL1, HLA-DPB1, HLA-DRA, HCLS1, EVC, SMARCE1, IL1B, NPR1, DNAJC5, MAP3K8, SNX4, KCNJ2, ATP6V1C1, CXCL9, ACVR1, RDH5, HACD1, RAC2, POLR2J, STAT1, CCR1, SLC34A2, MAP2K2, PNN, BMAL1, ZNF768, MAD2L2, PDPK1, AHR, SERINC5, ASPSCR1, BIRC2, ZNF549, C1QC, MRE11, NKX6-1, UGDH, RYR1, CD1C, NNMT, AKT2, MAPK9, SRP14, ROCK1, AGAP3, EXOSC5, BAD, CLIP1, AGT, ECHS1, SRF, RPS26, ACTG1, DAPK2, GNAI2, TMPRSS4, ITGB2, CSAD, TPO, FLT1, ALDH1B1, CTU1, CYP1B1, AOC3, CCL19, BID, GNG11, FOS, MAPK11, HDAC11, ADH5, ASPNAT, MMP14, PIAS2, SMUG1, TYROBP, RFC1, SLC27A3, GNG12, NOTCH2, FADS2, MET, NOS3, TBXA2R, PIK3CA, BECN1, CALM1, DCTD, MAPK14, HLA-B, FECH, GABRB2, EPOR, PRSS2, MAPK8, DCXR, GNB1, CREB1, CA12, MEF2A, PSMD6, ITGAV, PRKACA, OR2W3, HRAS, INMT, PLA2G6, RSPO4, ITGA5, AVPR2, UBE3C, CH25H, ELOB, IL2RG, BAX, CXCL17, ST3GAL2, WIPF2, ACSL4, ALOX5, RAP1B, VDAC3, RELA, ADCY4, JAK3, COX7B, COX6B1, BCL2L1, OXCT2, NDUFB9, UBXN1, VAMP1, BCL2, LPIN2, CDC40, PRKACB, PLCD3, CYCS, SARS2, ROCK2, LAMA4, PDGFB, CCL22, MDH2, SACM1L, HYAL3, PDIA3, JUNB, CXCL8, STAT3, SNRNP70, GNGT2, SOS2, JAK1, SLC39A14, CDKN1A, PPP1CC, MYO1D, PRF1, CD1A, APAF1, FKRP, MOCS2, LDLR, SMAD4, PLPP2, ADCY9, AFDN, NFKBIB, GALNT10, TPM3, HLA-DMA, ADIPOR2, MAP3K7, HMGCS1, PYM1, MAP2K1, SEM1, SGMS2, NME3, NFKB1, NCF2, ANXA2, ACVRL1, PFN1, JAM3, CCL5, DDO, KCNN4, ARHGEF12, ENGASE, ALDH2, ANAPC11, BTD, HK3, DGKZ, CYP51A1, TAP1, EIF4G3, ALDH3B1, DLG1, SORT1, MAP1LC3A, PSMD8, UBB, CLEC7A, PDE1A, MYL6B, ACP5, PSAT1, ACLY, MRC2, C7, SCARB1, IL6, HLA-E, ITGA7, CHD4, CSNK2A1, PIK3R3, GTF2H3, PYGM, FN1, CXCL2, HYI, HNMT, FABP4, ETHE1, BCL2L11, RAPGEF2, MGAT3, PPP3CA, CDIPT, FZD8, CASP9, PIK3CD, CCL4, HLA-DQB1, GRIN2C, TJP1, ZNF546, SDSL, LTB, LIAS, HLA-F, PRSS1, ATP6V1B2, GSN, NOD1, PGAP1, SLC26A7, PAK4, C3, AP2S1, CLTB, ALDOC, PDE6B, RANBP3, CEPT1, DAD1, CREBBP, AK2, GALE, ATG4B, ANG, RXRG, GOT2, PIK3CB, B3GNT3, CHST7, ITPA, LDB1, ATP6V0B, CSF2, FBLL1, GNAS, XPA, NCF4, FBXW11, CENPX, ACSL5, RXRB, PLCB2, CCL3L3, CYP1A2, BIRC3, FUT2, NDUFC1, MAP3K3, NDUFS1, PPP3CC, TOPBP1, NDUFA13, AKT1, EXT2, PPP2R5D, B4GALT4, INSR, ICAM1, WNT10A, WTIP, IFNAR2, PIK3C3, ITGB1, ITGA1, PTPN11, IPO7, VEGFA, HLA-DQA2
